Paper: PMC7215683
Source: Rummagene, which extracts columns of genes from supplementary tables. Genes are given as human symbols even where the study used another organism, and not in the table's order.

Column: ijms-21-03009.nxml--HGNC
Caption: GADD45G, RHOB, BCL10, STK17A, TP53BP2, RIPK1, SIAH1, JUN, which were downregulated upon NANOS1 overexpression (**Table 1**)  List of pro-apoptotic genes selected from RNA-Seq analysis as downregulated by NANOS1. Expressions of these genes were reduced in TCam-2 cells transfected with the wild-type NANOS1 construct in comparison to cells transfected with the empty vectorSIAH1GADD45BGADD45GBCL10STK17AJUNGADD45ATP53BP2RHOBRIPK1
Genes (10): BCL10 GADD45A GADD45B GADD45G JUN RHOB RIPK1 SIAH1 STK17A TP53BP2
